Paper: PMC9747080
Gene lists read by software from the paper's tables and supplementary files (Rummagene). Names were converted to human gene symbols, whatever the organism studied; row order is not kept.

Column: 13054_2022_4266_MOESM3_ESM.xls-Gene_annotation_per_module-Genes_per_module
Caption: Fig. S2. The optimal power (β) for a scale-free network was estimated to be 1**3**  Additional file 3: Sheet 1. Gene annotation per module. Sheet 2. Purple module pathway analysis, Sheet 3. Blue module pathway analysis. Sheet 4. Yellow module pathway analysis. Sheet 5. Turquoise module pathway analysis. Sheet 6. Green module pathway analysis. Sheet 7. Brown module pathway analysis. Sheet 8. Pink module pathway analysis
Genes (64): ACRBP ALOX12 AQP10 C1orf198 CAVIN2 CDC14B CLEC1B CLU CMTM5 CTDSPL CTTN DNM3 EHD3 ELOVL7 ENDOD1 F13A1 FHL1 FSTL1 GAS2L1 GNAZ GNB5 GNG11 GP1BA GP6 GP9 GRAP2 GUCY1A1 GUCY1B1 ITGA2B ITGB3 ITGB5 JAM3 LTBP1 LY6G6F MGLL MMRN1 MPIG6B MPL MTURN MYL9 MYLK NRGN PCSK6 PDE5A PDLIM1 PF4 PF4V1 PPBP PRKAR2B PROS1 PTCRA PTGS1 SELP SH3BGRL2 SIAE SLA2 SPARC THBS1 TMEM40 TREML1 TSPAN33 TSPAN9 TUBA8 TUBB1

Column: 13054_2022_4266_MOESM3_ESM.xls-Gene_annotation_per_module-Unnamed_1
Genes (192): ACKR1 ACP1 ACSL6 ADIPOR1 AHSP AKAP19 ALAS2 ALDH5A1 AMFR ANK1 ANKRD9 ARHGEF12 ASCC2 B4GALT3 BABAM1 BAG1 BBOF1 BCAS1 BCL2L1 BLVRB BNIP3L BPGM BSG C9orf78 CA1 CARM1 CCS CDC34 CDC42BPA CISD2 CIZ1 CLIC2 CNPPD1 CR1L CTNNAL1 CYB5A DCAF10 DCAF12 DCUN1D1 DMTN DNAJA4 DNAJB2 DPCD DPM2 ECSIT EIF2AK1 EPB41 EPB42 FAM117A FAXDC2 FBXO7 FECH FIS1 FKBP1B FKBP8 FLCN FOXO3 FOXO4 FUNDC2 FZR1 GCLC GFUS GID4 GLRX5 GMPR GPR146 GSPT1 GUK1 GYPA GYPB GYPC HAGH HBD HBM HBQ1 HDGF HEMGN HEPACAM2 HMBS HPS1 IFIT1B IGF2BP2 IRX5 ISCA1 ITLN1 JAZF1 KANK2 KAT2B KCNH2 KLC3 KLF1 KRT1 KRTAP10-11 LYL1 MAF1 MAP4K5 MBNL3 MICAL2 MIMS2 MXD4 MXI1 MYL4 NCOA4 NEDD4L NFIX NPRL3 NUDT4 ODC1 OPTN OR2W3 OSBP2 PA2G4 PAGE2 PBX1 PHOSPHO1 PINK1 PIP4K2A PITHD1 PLEK2 PNP POC1B POLR1D PPM1A PRDX2 PSME4 PSMF1 RAB2B RAD23A RANBP10 RAP1GAP RBFOX2 RBM38 RGCC RGS10 RHAG RHCE RILP RIOK3 RMND5A RNF11 RNF123 RNF14 RNF187 RPIA RUNDC3A SELENBP1 SELENOK SESN3 SHARPIN SIAH2 SLC14A1 SLC1A5 SLC25A38 SLC25A39 SLC2A1 SLC38A5 SLC4A1 SLC6A8 SMIM24 SNCA SPTB SRRD ST13 ST6GALNAC4 STK11 STRADB TAL1 TENT5C TESC TMEM200B TMEM86B TMOD1 TNS1 TPGS2 TPSAB1 TRAK2 TRIM58 TSPAN5 TSPO2 UBE2O UBXN6 USP12 VCF1 VCF2 VTI1B WNK1 XK XPO7 YBX3 ZBTB44 ZDHHC2 ZER1

Column: 13054_2022_4266_MOESM3_ESM.xls-Gene_annotation_per_module-Unnamed_2
Genes (53): APOL6 BTN3A3 CMTR1 DDX60 DHX58 DTX3L EPSTI1 GBP1 GBP2 GBP3 GBP4 GBP5 GIMAP4 HERC5 HSH2D IFI44 IFI44L IFI6 IFIH1 IFIT1 IFIT2 IFIT3 IFIT5 IRF7 ISG15 LAP3 LYSMD2 MX1 OAS1 OAS2 OAS3 OASL PARP12 PARP14 PARP9 POLB PSMB9 PSME2 RIGI RTP4 SAMD9L SCO2 SHFL SP110 STAT1 TAP1 TAP2 TRIM21 TRIM56 UBE2L6 XAF1 ZBP1 ZCCHC2

Column: 13054_2022_4266_MOESM3_ESM.xls-Gene_annotation_per_module-Unnamed_3
Genes (397): ABHD13 ACSL4 ADAM9 ADD3 AFF4 AGFG1 AKIRIN1 ALG13 AMD1 ANKRD12 ANKRD49 ANP32E ANTXR2 APH1B ARB2A ARFGEF2 ARGLU1 ARHGEF3 ARID4A ARL6IP6 ATF2 ATP11A ATP11C ATP8A1 ATP8B4 AZI2 B3GNT2 BAG4 BCAP29 BLOC1S2 BLOC1S6 BLTP1 BNIP2 BTAF1 BTBD10 BZW1 C1D C1GALT1 C1GALT1C1 C1orf52 C21orf91 C2CD5 C2orf69 C3orf38 C5orf24 C6orf120 C9orf72 CAPZA1 CAPZA2 CARD8 CBFB CCDC126 CCNC CCNL1 CD164 CD55 CDC42EP3 CDK17 CELF2 CEPT1 CGGBP1 CHMP2B CHMP5 CLIP4 CLK1 CLK4 CNOT7 CNOT8 COMMD8 CPEB2 CPEB4 CRADD CRBN CRLS1 CSGALNACT2 CTNNB1 CUL2 CUL5 DCP2 DCPH1 DCUN1D5 DDX59 DEK DENND10 DENND6A DNAJB14 DR1 DSE DYNLT3 EIF4A2 EIF4E3 EPC2 EPS15 ERO1A EVI2A EXOC8 FAM76B FAM91A1 FAR1 FAS FBXO11 FBXO33 FEM1C FGFR1OP2 FHIP2A FMR1 FNDC3A FNDC3B FOXN2 FPGT GABPA GALC GALNT1 GALNT3 GALNT4 GK GLCCI1 GLS GMFB GNA13 GNAQ GNB4 GNG2 GOLM2 GOLT1B GPBP1 GPCPD1 GSAP GSKIP HAT1 HDHD2 HERC4 HHEX HIF1A HMGB1 HMGB2 HNRNPA2B1 HYCC2 IER3IP1 IFNGR1 IL6ST IMPA1 IQGAP2 IREB2 ITPRID2 JAK2 JKAMP KIDINS220 KIN KLHL2 KLHL28 KLHL8 LACTB LAMTOR3 LEPROTL1 LMBRD1 LONRF1 LPCAT2 LRRC40 LTN1 LUC7L3 LYSMD3 LYST MAN1A1 MAP3K8 MARCHF5 MARCHF7 MARCKS MATR3 MBNL1 MEF2A MGAT2 MGAT4A MIB1 MICU2 MINDY3 MOAP1 MORC3 MOSPD2 MTHFD2 MTMR10 MYD88 MYSM1 NAA50 NABP1 NAMPT NEK7 NIN NKTR NPTN NR3C1 NRAS NRIP1 NSUN7 NUDT21 NUFIP2 NUP54 NXT2 OGT OSBPL11 OTUD1 OXR1 PAG1 PAPOLG PCF11 PCNP PDE7A PEX2 PGGT1B PHC3 PHF20L1 PHTF1 PIK3AP1 PIK3C2A PIK3CA PIP4P2 PJA2 PLAGL1 PLEKHA3 PLEKHF2 PNISR PNPLA8 PNRC2 PPIG PPIP5K2 PPM1B PPP1R12A PPP1R15B PPP1R2 PPP2CB PPP3CB PPP4R2 PPP4R3B PRDX3 PRNP PROSER1 PRPF18 PRPF38B PSIP1 PSMC6 PSMD10 PSMD12 PTAR1 PTP4A1 PTPN12 PTPN2 PYROXD1 QKI RAB11A RAB14 RAB21 RAB27A RAB28 RAB2A RAB33B RAD21 RAP1B RAP2C RASA1 RB1CC1 RBM39 RBM47 RBM7 RBMXL1 RCOR3 RGS18 RIT1 RNF111 RNF13 RNF138 RNF139 RNF141 RNF146 RNFT1 RP2 RRAGD RSBN1 RSL24D1 RSRP1 SAMTOR SAR1B SATB1 SAXO6 SCYL2 SEC23A SEC24B SEC62 SEL1L SELENOT SENP6 SENP7 SERP1 SGMS1 SH3BP2 SKAP2 SLAIN2 SLC25A24 SLC25A46 SLC35A5 SLC35B3 SLC38A2 SLC71A2 SLC9A6 SLC9D1 SLK SLMAP SLTM SLU7 SMARCA5 SNRK SNX10 SNX13 SNX14 SNX4 SOAT1 SOCS4 SPCS3 SPG11 SPIN1 SRP9 SRSF11 SRSF3 STK17B STK38L STT3B STX11 STX7 STXBP3 STYX SUB1 SYNJ1 SYPL1 TAB2 TASOR TAX1BP1 TBK1 TENT2 TET2 TGFBR1 THAP5 THUMPD1 TLK1 TLR4 TMCO1 TMED2 TMEM106B TMEM126B TMEM161B TMEM167A TMEM170B TMEM33 TMEM41B TMEM70 TMEM71 TMX1 TNFAIP8 TNPO1 TOB1 TRA2A TRAPPC6B TRIM52 TSLIG2 TSNAX TTC14 TVP23B UBA3 UBE2D3 UBE2J1 UBE2W USF3 USP33 VAPA VCPIP1 VPS29 VPS53 WASHC4 WTAP YIPF5 YWHAQ ZBED5 ZBTB11 ZBTB38 ZC3H7A ZDHHC13 ZDHHC17 ZEB1 ZEB2 ZFAND5 ZFYVE16 ZMYM2 ZNF117 ZNF12 ZNF267 ZNF451 ZNF644 ZNF655 ZNF770

Column: 13054_2022_4266_MOESM3_ESM.xls-Gene_annotation_per_module-Unnamed_4
Genes (87): AKAP11 ARL4C ARL5A ARMC1 ATP8B2 BCL11B BIN1 C12orf57 CD2 CD247 CD3D CD3G CD81 CD8A DOCK10 DPP4 ENOPH1 ESYT1 ETS1 EVL FBL FCMR FYN GIMAP5 GIMAP7 GOLGA8A GPR171 GPR18 GZMK GZMM HMGN3 HNRNPA1 IARS1 IL23A IL2RB IL32 IL7R IMP3 IMPDH2 ITGB7 ITK ITM2A KLRB1 KLRG1 KLRK1 LCK LDHB LPIN1 LPXN MCUB METAP2 NAE1 NLRC3 NOP53 NPM1 PCED1B PEBP1 PPP1R16B PRKACB PRKCH PRKCQ PTPRCAP PVRIG RFTN1 RFX5 RORA RPL10A RPL13 RPL5 RRP1B RUNX3 SAMD3 SH3YL1 SLC38A1 SLC66A3 ST6GAL1 TCF7 TESPA1 THEMIS TMEM243 TNFRSF25 TRAF5 TRIB2 TRIM44 TTC39C TXK ZMYND11

Column: 13054_2022_4266_MOESM3_ESM.xls-Gene_annotation_per_module-Unnamed_5
Genes (75): ABHD3 ADCY7 ANAPC13 ARK2N BACH1 BAZ2B BMAL1 BTN2A1 CD46 CEP19 CHMP1B CLEC7A CREB1 CREBRF CSAD CTBP2 CTBS DAPP1 DMXL2 DNAJC3 EGLN1 ELF1 ELOVL5 F2RL1 FAM8A1 FGL2 FLI1 GALNT7 GLIPR1 IDS IKBIP JMJD1C KDM3A KLF4 KMT2E LAMP2 LRRK2 LY75 MANBA MAP3K2 MIDEAS MKLN1 MYLIP NAB1 NCOA6 NR2C2 OSBPL8 PAN3 PELI1 PELI2 PIGX PKN2 PPTC7 PTGER4 PWWP2A RAPGEF2 RCBTB2 RESF1 RPGR RSBN1L RUNX2 SGK1 SLC15A4 SMCHD1 SP3 SPAG9 TDP2 TMEM154 TMEM43 TOPORS USP25 WIPF1 ZFP36L2 ZMIZ1 ZNF148

Column: 13054_2022_4266_MOESM3_ESM.xls-Gene_annotation_per_module-Unnamed_6
Genes (45): ADM AQP9 ARHGAP26 BCL6 C1RL CKLF CSF2RB DIP2B DPYD E2F3 FNIP1 FOSL2 HAPSTR1 HNRNPH2 IFNAR1 IL13RA1 IRF2BPL LIMK2 LMNB1 LTB4R MANSC1 MCL1 MGAM MSL3 NDEL1 NFIL3 NIBAN1 NRBF2 NUMB PLXNC1 PPP1R3B PPP4R1 PROK2 RALB RPS6KA3 SBF2 SDCBP SIPA1L2 SORL1 SUSD6 TGFA TLR8 UBQLN2 VNN2 WDFY3

Column: 13054_2022_4266_MOESM3_ESM.xls-Gene_annotation_per_module-Unnamed_7
Genes (117): ACSL3 AGTPBP1 ANXA3 ATP11B ATP6V1C1 B3GNT5 BATF BAZ1A BMX BST1 CA4 CCPG1 CD177 CD300LF CD59 CEACAM1 CLEC4D DACH1 DDAH2 DHCR7 DHRS9 DLGAP4 DRAM1 EMB EMC2 ENTPD7 ERI1 ETS2 EXOSC4 FCAR FIG4 GADD45A GCLM GPR141 GPR84 GRPEL1 GYG1 HGF HK3 HP HSDL2 IDI1 IDNK IL18RAP IL1R2 IRAK3 JMJD6 KL KPNA4 LAIR1 LGALS8 LILRA5 LILRA6 LIN7A LRG1 MAP2K6 MAPRE1 MCEMP1 MCTP2 MERTK MKNK1 MMP9 NDST2 OAT OPLAH OTULINL PCMT1 PCYT1A PDGFC PECR PFKFB2 PFKFB3 PGD PGM2 PLAC8 PLGRKT POR PPM1M PPP1R3D PSMD7 PSTPIP2 RABGEF1 RCHY1 RGL4 RHOU RUNX1 SAMSN1 SDHAF3 SESN2 SFT2D2 SFXN1 SGTB SH3BP5 SIGLEC9 SLC25A28 SLC25A40 SLC2A14 SLCO4C1 SMPDL3A SORT1 STIMATE STOM SULT1B1 TBC1D8 TDRD9 TIPARP TMEM185B TMEM260 TP53I3 TRMT6 TRPS1 UGCG VNN1 VPS54 WIPI1 ZDHHC19 ZNF438

Column: 13054_2022_4266_MOESM3_ESM.xls-Gene_annotation_per_module-Unnamed_8
Genes (26): BPI CCNB1 CCNB2 CD24 CEACAM8 CEBPE CEP55 COL17A1 KIF11 LCN2 LTF MMP8 MS4A3 NCAPG NUCB2 NUSAP1 PCLAF PTTG1 RETN RNASE3 RRM2 STMN1 SUSD3 TCN1 TYMS ZWINT

Column: 13054_2022_4266_MOESM3_ESM.xls-Gene_annotation_per_module-Unnamed_9
Genes (43): ADGRE3 ASPRV1 CHST11 CHST15 CPPED1 CXCR1 CXCR2 DOCK5 DPEP2 FCGR3B FRY HAL IGF2R INKA2 LOC728392 LPAR2 MAST3 MME MSL1 NINJ1 NLRP1 PILRA PREX1 PRKCZ PRKD2 PRKDC RBP7 REPS2 RGS2 RNF24 SH2D3C SLC45A4 ST6GALNAC2 TIAM2 TLR2 TMCC1 TMCC3 TNFRSF10C TNFSF14 TREM1 VMP1 XPC ZDHHC18
